Paper: PMC11811298
Source: Rummagene, which extracts columns of genes from supplementary tables. Genes are given as human symbols even where the study used another organism, and not in the table's order.

Column: 42003_2025_7616_MOESM3_ESM.xlsx-Sediment_SAMPLES-Extraction_ID
Genes (7): RPS19, RPS13, RPS16, RPS21, RPS18, RPS15, RPS17
